Paper: PMC10727365 (part 2 of 5)
Gene lists read by software from the paper's tables and supplementary files (Rummagene). Names were converted to human gene symbols, whatever the organism studied; row order is not kept.

Column: pntd.0011803.s011.xlsx-Significant_DEG_in_Stage_1-Gene_ID
Genes (2438): LARP1, BABAM2, TRIR, PAX2, ANXA2, WDR6, RBIS, COPZ2, OSBP2, CHPF, GSTA3, CLCN5, LAMP2, SURF6, RBBP4, H3C3, POM121L2, KLHDC7B, FAM90A24, GASK1B, RPL21, PABPC1, NOP53, SMARCAL1, MCMBP, H2BC13, HMGB2, USP9X, SNN, HMGA2, NOPCHAP1, PIGW, H4C9, GPM6B, KDM5A, EVX1, LRATD1, RER1, SPDYE1, HRH2, SLC22A23, GBP1, EP300, VSIG4, AZI2, MMRN2, ZNF814, CYP11B2, FTSJ3, CNMD, GAS2L2, PLPP5, GMPPA, LYZ, TMEM9B, ARHGAP36, SMARCB1, TRIM23, KLK1, BSCL2, FOXJ1, EIF4G2, VAV1, DPF2, TSNAX, KLHDC10, SCARB2, BBS1, ATPAF2, SCN3B, H3C7, C12orf76, IRF4, WDR91, EIPR1, RASA1, FAM222B, PGAM1, NUCKS1, TPSB2, NUP62, ATRX, BRI3BP, CDK4, OSBPL2, IFNLR1, TRPC5, TCN1, ERP27, B3GAT2, MRPL49, GPD1, CD274, MAN1C1, RLN3, PLCB2, RPS25, FTSJ1, ELF1, POLR2L, ITGAL, RPS27, FAM149B1, ATP6V0E2, MEX3A, MCRS1, POU2AF2, PRR14L, IKZF3, ADAM17, SAMD5, PA2G4, PLA2G12B, KIR2DS4, SLAMF9, CACNB1, UBE2D4, FMO3, KCTD13, RPLP2, HSF2, RPS13, PKN3, TMEM220, CTDSPL2, WWC3, IKZF4, MRPL47, FAM47C, CIRSR, TPD52L2, ADAMDEC1, HDAC8, SRGN, BMP1, MYO1E, SLC24A5, FAM246C, TMEM176A, SHROOM4, BCORL1, RPL6, ADD3, OAF, TTC3, DDX28, GPRIN3, SATL1, PES1, POLR2G, BRIX1, SETX, SEL1L, CDHR4, ZNF354C, POU2AF1, HGFAC, SAR1B, GGACT, MPP1, INPP5K, NACAD, RPS4X, STUB1, TMEM140, SEPTIN4, STOM, EPCIP, TMEM168, SPMIP8, DHRS1, OTUB1, CD48, CST3, NRDE2, GJA5, METTL9, PDPN, KCTD2, RAB1A, ROPN1B, EPB41, SUN2, KCNJ15, EFCC1, ZNF134, ALDOC, ERMP1, TTYH3, IDUA, TMEM263, SLC67A2, CYLD, KLHL18, CCDC107, TMEM14B, METTL22, PTCHD1, PTPN12, MAGI3, KCTD17, CEACAM20, TECPR1, TAF12, FCER1G, HEXIM2, EEA1, GUF1, LOC441239, NUMB, PAPSS2, SERP2, PAQR4, ZNF211, PPHLN1, PHGR1, NHLH2, TIRAP, BTF3, DOK6, B3GALT2, RBM33, ZNF214, MACF1, SLC12A6, ETV7, BNIP3, AIM2, PPDPF, ANG, EFCAB7, ADAR, UTP15, NUP85, PELI1, CTLA4, SEPTIN7, CIMIP2A, PSMA7, MMGT1, VAV3, SELL, PIP4K2A, UBE2E2, PPP4R3B, LYST, PRR19, HMGN5, RPS3, KLHL38, KPNB1, AFAP1L2, MRPS22, PMCH, LGALS3, CA7, EEF2, PRELID1, LIM2, GCA, COA7, PDZD4, UTP18, RPL10, CCN5, JAK1, KRTAP10-3, PLK1, CARMIL3, PLPPR2, SLK, SHC3, PPP2R5A, STK17B, RAD54L2, ASXL2, AHCY, SP100, CIB2, CDK5, CEP83, RGMA, TMEM101, RPL27, PHC2, FAM222A, SLFN14, SLAMF6, GNL3L, ONECUT1, SLC24A4, ACSBG1, CEP55, TRAPPC2, IDH3G, LSMEM2, RSPH10B, SOX14, TARS1, BCCIP, PNPO, GDPD2, TSLIG3A, JMJD8, MSANTD2, FXYD5, POC1B-GALNT4, TRIM58, CTHRC1, OXSM, CEACAM5, NXF3, EXOSC9, H2BC9, CREB1, TMEM95, SLC2A7, WBP11, SLC22A16, SAP18, DELE1, CACNG2, YKT6, GOLGB1, CNP, MAP7D3, OSBPL5, KCNJ13, NDUFB3, MTBP, HTR1B, KCNH3, TBX4, CSDC2, RIPK3, GPR34, NDUFA2, MXD3, TSPAN31, PHEX, GPALPP1, ELOVL6, DOCK6, SPATA21, GLP2R, FANCD2OS, MYH9, SHFL, BMAL1, PPP2R5D, SNX22, MAK16, ZNF672, SPATA25, DUS4L, SPCS2, SSR2, SNX32, TMEM184C, CYP1A2, SEC61A2, TPRG1, IQCH, SHLD2, GUCY2C, TAFA3, MAP3K13, CCDC196, OST4, CCNO, GLT8D2, CLUL1, AGPAT1, ANAPC11, E2F4, CD86, PRPF38A, ATP1B2, ARL13A, S100A3, ALPP, ACAD9, SYSRN, GJD3, STX19, CXCR6, ACOXL, FCRLB, ADAM28, ZNF300, ZNF670, CCDC39, DDI1, MED28, DAZAP2, FILIP1L, MTRR, ZNF70, RPS6KA2, CCT5, TFAP2D, SNX21, MEAK7, UGT2B28, ATL1, SLC26A3, NOP9, ZNF575, H2AC20, SNX15, SLC45A4, UTRN, KCNK15, PPIE, TMEM41A, DNAAF9, SMIM19, PTGR1, ZNF324B, OR5AS1, TAP2, CLEC4E, TWNK, AMD1, IGFL4, FCHO2, MEIS2, TPT1, MAPK1, GNAI3, CD79B, B9D1, CAVIN1, FOXN3, SAP30, SNTA1, MMP19, CCR9, RPS20, NRF1, LYG1, BST2, LRRN3, ATAD5, EXOSC6, ARK2C, EHD3, ERVH48-1, RNF150, POLR3G, GNAI2, TBC1D22B, REV3L, PANK2, IMPG1, NKD1, ZBTB38, ABCA8, LRRK2, B3GALT4, CDC23, RAB11FIP4, DHRS7, FBXO28, DENND3, KIF4B, IFI44L, MXRA5, C2orf69, MYL5, AVPR1B, OGA, SLC4A9, CHGA, TRPA1, AGAP2, HAX1, KANSL1L, H2BC3, DNAJB14, PLET1, SIGLECL1, ZFP30, CLEC7A, ZNF518A, S100A1, UBA52, NMT2, MED23, PLTP, ZNF407, RAC2, GK, PPWD1, ZNF497, ALPK1, UQCC3, MIER2, SGCE, TREM1, MAP3K15, TMEM119, CEP128, IQGAP1, SAMD11, ZNF506, TMEM183A, FKBP5, ZNF276, GREP1, PDE4C, MRPS7, TCP11L1, ZDHHC12, FAN1, SLAMF1, THRAP3, CD33, PODXL2, PPM1B, HVCN1, PLAG1, MZB1, NIPSNAP3A, APOBEC3F, PRKX, TLR8, GAL3ST2, MYBL1, USP24, SEC14L2, SPC24, CIPC, RIOK3, CKAP2, HSPA13, GPR141, LHFPL5, EVA1C, TP53I11, ARMC5, PIP4K2C, FOXRED1, MRPL40, OR2V1, CAB39, AZGP1, RPL18, NEIL2, MIX23, CFAP36, SETD1B, RMND5B, FGR, ABCB8, H3C12, HNRNPA2B1, BRF1, CAV3, LCN2, POLR1G, ZNF24, CACYBP, CHAC2, ITGA7, CLVS1, HEBP2, MAPK10, SEC14L6, PTGR3, CREB5, ODR4, NEUROG3, RAB8A, CSPP1, FOXC2, IAH1, IGSF3, MBOAT4, ACSL4, SRRD, MAFK, RFC1, HLA-B, GAPDH, SLC2A3, WRAP53, ZFYVE19, GABRE, H2AC13, PKIG, RNF212B, RNF113A, GLT1D1, ZNF746, SH3KBP1, TMEM50A, THOC7, PROX2, CIP2A, ZNF703, PDCD2, USP32, LILRB4, PDE6C, TGFB1, DLX1, PFN2, NCAPD2, GSN, HMGXB3, TSR1, CIBAR1, TZMP1, SLC26A8, ATRIP, KDELR3, PNPT1, EBF1, ANKRD28, ALG3, HAO2, GYG2, CYSTM1, LRRK1, DYNLT2, OR1S1, CD177, EYS, CCDC159, ZMYND8, ACAT2, RPS12, DENND6A, HCAR2, MSL3, RAB30, MRE11, SMC1A, RHCE, TCF20, CNOT8, TSPAN32, PLGRKT, ASB8, LCA5L, EIF4E3, ZBTB39, MTMR3, ZNF107, HTR3C, ABI1, NAXE, MR1, FAM20C, HAL, FTO, PCNP, SLC24A1, OR9A4, FCRL1, PHACTR4, GNB3, YIPF7, TAPT1, NUP54, ANPEP, BAIAP2L2, BTN3A1, PHF20L1, KRAS, NSD3, ZBED4, LYN, ELP5, NDUFB2, XRCC1, C19orf53, CCDC191, GPR150, EEF1B2, NCAPH2, TAS2R38, PRELP, ZMAT2, EIF2S3, HSCB, AMIGO2, GAB4, TNFSF10, NCK1, GAD1, SELENOV, H2BC4, METTL21C, ZNF277, EPB41L5, TBX2, SP140L, NSF, TMEM278, CYFIP1, MMEL1, COMMD2, RPA3, DNAJC8, GCC1, KPNA1, ZFPM1, EEF2KMT, PPM1L, HLA-E, RBBP5, HNRNPA1, VPS13C, ANKH, FCRL6, HSPA5, GFRA1, HCLS1, YWHAB, CDK5RAP2, HMGCS2, GANAB, TMEM198, TRIM11, WDR5B, MVP, RBM23, CAPZA1, DUSP14, SHMT2, SPDYE6, UNC45A, NAALAD2, E2F3, NECAP2, USH1G, MSRB2, PEX11B, AP4M1, THAP9, SIAH1, MOGAT2, CCDC18, HSPB8, MYO5B, TUBB6, AMMECR1, ZNF460, EMC9, BMP6, MKI67, PPAT, SDHA, DCLRE1C, FARP1, CHM, IRAG2, SYT2, LARP4B, UBE4B, DRC12, CD80, SRSF2, FXR1, POU2F1, NUFIP2, RLIG1, DNAH10, SRPK2, CNGB1, OR6C75, H2BC14, GVQW3, KIAA0232, CEP20, PGRMC2, FKBP11, CCDC152, TMEM213, MTPN, SLC5A7, CCDC77, CMC1, IL21, METTL21A, LBX1, HRH3, UNG, MYO18A, TMEM131L, SNRPD1, FAM131C, CRX, ANGPT2, HCFC1R1, TRIM52, ATF7IP, DOC2A, TINF2, PIP4P1, S100A8, GPR137B, KLHL14, UNC50, TRAM1, ZNF627, GPR12, ANXA5, STARD4, GTF2H5, OR56B4, BCAS1, MEFV, C1orf35, ANXA6, PBLD, INPP5D, TNS4, S1PR5, NME6, SIN3B, H2BC6, DLG4, HAPLN2, ARHGAP27, ZC3H8, SULF2, PALM2AKAP2, KRTAP10-12, RAD9A, TSLIG3B, PDLIM4, RNASEL, RAB5B, SMG1, MRPS23, CLEC12A, PCYOX1L, DHX57, FAM217B, RESF1, C6orf89, MIER1, NUDT19, LACTBL1, RGS16, TNFRSF19, RPL39, ITGAE, ADCY3, NR1H2, USP45, ARHGAP11B, PIANP, ALDH9A1, CSTF3, SRP72, CSGALNACT1, RAD17, OSGEPL1, PTPMT1, PTCD1, MLX, NPAS4, SRSF12, IRX4, POLR3H, ELFN2, DLEU7, LRRC39, AKAP7, TTC7A, MAP2K7, ASIC3, FZD9, HARS1, ARPC3, CAVIN2, KYNU, ZNF593OS, ZNF740, GPATCH8, ENOX2, PTRH2, ENTPD4, SSH2, FMOD, OR2AG1, IL16, SWT1, TESMIN, RAC1, GNG7, CCR3, G3BP2, CYP3A5, NELFB, SLC60A1, NFIC, DNAJC17, NHSL2, DENND1C, ARHGDIB, EIF2AK1, SYNPR, CDKL1, CLEC20A, SEC22C, UBE2Q1, SLC22A12, SPRR2F, GSE1, SCAMP1, ACTR1A, TMEM97, TAS2R42, LDHD, CHRD, A2M, UBAP1, ZNF888, MATCAP2, DBNDD1, PEX14, RMC1, TMEM45A, SURF2, PDXDC1, SLC4A1, TMEM192, POLR3E, COX6C, HSP90AA1, PRKD3, GID8, MYL7, PBXIP1, TRIM73, USP35, CREG1, KCNA5, GEMIN7, ATP1B3, MTFR1, ZNF611, RPL9, HFE, KAT2B, SMPDL3A, GBP2, TLR6, ANKRD61, CLSPN, PSME2, SMIM40, LRIG2, PXK, GABPA, BOD1L1, NCBP1, C13orf46, TEFM, PTPRC, BMP4, ELMOD1, SLC38A5, GALNT12, CDS1, UQCRC2, UBXN2B, C10orf71, THBS4, C1QTNF7, RND2, IDH2, SH3BP5L, MYT1, IPO9, MAX, GLOD5, RPL23, KCNIP4, PHKA2, SIGLEC14, RPS15A, HUWE1, SETBP1, SMIM10L1, RPS7, ILDR1, XRCC5, PDIA4, RPL18A, C1orf146, UROS, SND1, CNBP, NID1, NT5DC2, AQP11, COPA, GINS3, KIAA1614, NLRP13, IRAK3, GPR82, FCHO1, PPIL2, CR1, CABP7, MYL3, MAP1LC3B, KIF5A, MSN, PPP1R13L, TSC22D1, PHF19, P2RX6, RAN, AP1AR, DDB1, SGF29, NR2C2AP, SERPING1, OR1L6, ZACN, PRKAG3, PDE3B, TKFC, LRRC25, CCDC110, ATP5F1C, NMNAT2, MRPL28, SULT1C4, ACTR2, USF3, SMURF1, DHRS7C, ASF1A, XRCC4, RHCG, PINX1, SIX3, MTIF2, UBQLN4, FBXO17, ITIH2, CHST15, RNF166, GNAS, XRN2, BTBD18, RDX, PSMC3IP, TASOR, ZNF454, GMPR, FOXN2, UTS2B, RDH14, ARF4, MLANA, SSR1, AHSA1, KCNH7, UBE2L6, SRRM4, SECISBP2, RNASEH2C, PABIR3, ZNF585A, ALG12, POLE2, PRRC2A, RUSC2, SPEF2, METTL5, SUPT20H, RARRES1, MAPK7, FAM3B, GRK6, CDC42BPG, DIPK1A, IFI6, SF3B5, ATP23, SUMF1, PMS1, IMP4, DOCK2, AKNA, MEA1, SRI, B4GALT3, FRAT1, TMEM154, ZNF30, VPS53, RIPOR2, LIPM, ASIC1, TTC33, RPS3A, RPL13, NFE2L2, PPP1R42, PAPOLA, TRAM2, TSPYL5, IFT20, DNAAF2, RPH3A, NIT1, LIX1, ZBTB1, AZIN1, H2BC18, IFT22, PRDX1, STX7, CYBA, MICALL1, DUSP9, SPATA31E1, SEC14L4, AMIGO1, H3-7, DRGX, PANX3, GPRIN1, RPL11, TATDN1, ASCC2, SULT1B1, KIF26B, TLCD1, OSBPL8, UBA5, RALGAPA2, C9orf72, CSNK1G2, ERI3, YPEL4, FAM186A, ATP8B1, SLA2, ENOSF1, WDR86, SLC25A35, AGBL3, CD38, SPATA31D1, RTL10, EPSTI1, PRCP, FAM204A, PSME3IP1, CEACAM7, MRAS, SHANK3, HLA-DRA, MAN1A1, ARHGAP35, ANKRD6, CADM3, ZFAND5, PLA2G4C, UPP2, NGFR, CEP41, TMX1, PSEN2, FER1L6, B3GNT9, OR4K17, RPL35, MAL, GOLGA1, CYP4A22, RNFT2, AGA, H6PD, CYP17A1, PTDSS1, NUGGC, INMT, TYW5, H1-5, RPLP0, EDA2R, PSMC1, NCOR1, ZNF48, MAGT1, POLR1C, GSR, POLG2, LILRA1, AKAP5, F2RL2, KIF7, MRPS35, SHOC2, PPP1R3C, KLHL8, NOL8, MORC3, PCGF3, STOML1, WDR83, SPIDR, SLC35F6, RAB31, ORMDL1, CDKN2A, SELENBP1, ASPHD1, POU4F2, ELK3, PARP9, PCYOX1, CYP2R1, PSMB9, DOCK10, UPF2, BCAS4, RAF1, LGALS3BP, PREB, PARP4, PRSS33, DIRAS1, PEX2, ZNF80, FPR2, LY75, ULBP1, FTL, U2SURP, ITGB2, FIP1L1, LRRC34, CERS5, LRRC19, GLS, RPL32, MATN2, PSTPIP2, ITPR2, MYO1G, NDUFA3, ABCA7, SAT1, H2BC11, PHF3, PSMA4, SDCCAG8, DAO, POLR1H, ZC3H14, MME, NDUFA13, NAA50, LRFN1, RAB5C, ZNF436, RGS10, NDUFS1, FMNL3, CYB5R5, CTSS, PDAP1, CD44, BSN, TMEM161B, C5orf34, S100A7A, GADD45GIP1, PCNT, FCGR3B, GOLGA6L2, NPIPB4, STARD3NL, FOXA2, ABI3BP, ZNF555, PNP, RNFT1, TIMM44, GPBAR1, CREB3, SH3BGRL3, GUK1, ACSF2, KCNC3, LBR, STIM1, TXNL1, EMX1, PIM3, CERS2, PKDREJ, NMNAT3, MFAP2, SLC2A13, GARS1, CCDC186, LILRA5, TIMM13, VCAN, NOP16, FANCL, ORMDL2, FBXO44, SCARA3, TERT, VIT, RFC5, IL17RA, PHYKPL, VPS26C, ZFX, HES7, TGM7, LCP1, KLRG1, KLB, BMP10, GBP5, DERL3, EPHX2, KLC3, DLX6, XYLT1, SIRT6, ATP5F1B, CRTC3, H4C4, CCDC73, HERPUD1, SEMA6C, CNNM2, B2M, SF1, ALAS2, SLF1, RPS24, FAM184B, NKIRAS1, RNF39, PITX2, ZNF665, SLFN5, GJE1, SUGP1, SMAD9, FCF1, ACE, LMNB1, ZBED3, TIMP1, ACAT1, PPP5C, STMN1, TNFRSF10C, PEX12, IGFBP5, TUBG1, STARD5, PEX1, CD1B, PROSER1, CDC50B, AGMO, PTH, ARHGEF38, ASIC2, SSTR1, SYNPO2L, GPR183, COXFA4L2, ZDHHC15, LINGO4, FAM111B, LIN28A, SPDYE16, NEUROG2, WARS2, HENMT1, CRYBG1, LIPT2, PTP4A2, NFE2, SLC10A1, PIK3R4, P2RY13, CNNM3, PRR3, TRABD2A, H3C6, CETP, LIPH, XPO1, SIK2, HNRNPA3, H1-3, CHEK2, H2BC8, PLEKHM1, CD302, BTBD1, NAV1, ATP5MK, SELPLG, EIF3F, IMP3, CHRNB2, HDAC1, LIN28B, MARVELD3, NOP10, TLR4, MGAM, RAET1E, RABL2A, FRMPD3, FAM228B, SRP14, CWC22, ACE2, BBIP1, PDIA3, PRKAR1A, MAP2K4, INTS8, TBC1D8, LOC400499, CTRL, SMIM43, DLEC1, SYDE1, RPL4, ZRANB3, DYRK4, TMCC2, SETD6, POMZP3, ENPP7, ABRAXAS1, CABLES1, TBL3, UBE2L3, TFAP2B, SRP9, CAPN3, NCR3, SLC5A2, CLEC16A, TFB2M, PARD6G, SHE, SAMD9L, CCL25, MYBL2, ZBED11, C11orf21, H2BC7, OR5K2, NTPCR, UTP3, BTBD6, IL17RC, CD244, OTUD4, RSPH3, RAMP3, MRPL43, NUP153, ATP1B1, CTAGE9, CES3, CD4, IFT38, TLX3, HDAC6, CCNA1, NBPF8, AHCYL1, ATP2B3, HSPG2, C19orf47, FSHR, NANOS3, XPO6, C9orf43, DALRD3, OXA1L, BDKRB2, RWDD2B, IPO7, PCF11, SH3GLB1, RASSF4, SIRPB2, ITM2A, LPGAT1, ASB10, ELL2, EDF1, LMTK3, NOSTRIN, ZNF263, PRMT9, SVIL, KCNJ1, CENPC, SCAF1, SESN3, LEAP2, C22orf15, ZNF37A, ACKR4, MARCHF3, ZNF121, TRNAU1AP, CLRN1, FEN1, CSF2RB, KCNK10, PRC1, NR3C2, DNASE1, MED1, IKBKG, DNM2, PRR29, C11orf87, SIM1, IL23A, ZBTB20, MGST2, PPP2R3A, TMEM126A, RNF20, NFYC, SLC6A2, LY9, ZNF638, TMEM44, EME1, PHC1, KIAA0040, MROH8, SOX11, GTF3C3, PROB1, GPANK1, MBLAC1, PZP, YIPF3, SLC35B4, CHADL, SNX30, NDUFAF3, TSPYL1, TLN1, SNAPC3, ACTA1, KIN, PHF11, PHKG1, PBK, HM13, VSTM4, NAT16, ATP6V1C2, CPT2, ZNF69, POP4, SCNN1G, BPGM, SPON1, RFNG, SYNE3, ALG1, ALKAL2, ATP8B4, KLF14, ACTR3C, SLC25A3, DKC1, SYK, IFT46, CBR3, DUSP28, PRIMPOL, EIF2S2, YRDC, RPL23A, CCNC, COX20, NT5DC1, TMSB10, MEF2D, BHLHE40, NAA40, SNX10, LCNL1, RUVBL1, BHLHE41, TWIST2, CDC42, TRIM59, CCL4, QRSL1, DPM1, HLA-C, LRRC52, ECH1, MINDY4B, H2BC21, RAD23A, DDX24, LBP, PGAP2, ZNF701, FAM181B, RPS14, ITM2B, LRRC3B, MFSD2A, RD3L, PLPP6, SEC62, DCTN2, LTB4R2, H2BC12, PUS10, ESRRA, RILPL1, SSR3, LAPTM5, UBE2J1, HEATR4, SIL1, UROC1, LOC124902436, RMDN1, MARK4, BLNK, TBC1D1, GRIA1, ATOX1, CERK, WIPF3, PDE6A, ZNF790, WBP2NL, ANGPTL6, CDC25A, ACTN4, ATAD1, RAB44, RPS2, UCHL1, RASGRP1, ZNF610, HCRTR1, DIO3, BRICD5, SIRAL1, ZNF562, ATP6V1E1, CD3E, ZFP28, KLC1, DDX5, SP2, MTHFD1, UGT2B11, B3GALT9, RABEP2, LIPJ, DRC8, PSKH1, PKN1, BCAN, ZFHX3, UQCC6, FCN1, RPL29, ZNF385C, H2BC10, CLDN5, FPR1, GABPB1, PTPN14, NHERF1, ATP2B1, FUT8, SBSPON, KISS1R, RPL7, LRIG3, FAM161B, SCRT1, VEPH1, PLN, MTARC1, NDUFC1, TPBGL, PCNA, UQCRC1, TMPO, RPL37A, USP15, NFE2L3, SYNC, PRH2, LGALS9C, PSMA3, CSDE1, RPL37, BBOF1, RPL13A, TTC14, NUDT11, KMT2B, ATP6V0E1, TMPPE, BARX2, SMTNL1, THUMPD3, PYGL, NAALADL1, ARCN1, ALDOB, TMA16, HNRNPK, ENO3, PDLIM1, GATC, CYBB, CALR, GRPEL1, NCAPD3, CNTFR, STX10, AHCYL2, SMC1B, USP34, CNTD1, ZNF771, H3C11, PEX39, ZSCAN32, SF3A3, ECM1, COX6B1, NUDT10, CAT, ATAD3C, S100P, TGIF1, NONO, RPSA, HEMGN, HECW2, RAPGEF3, FTH1, SSB, SETMAR, MED25, ECT2L, RB1CC1, C11orf65, TCFL5, AVIL, ARPC4, COL6A6, MCAM, LIN9, PRDM15, STARD10, ELAVL3, MALT1, S100A9, URB2, ARHGAP15, SAMD9, RGS2, ZNF865, UBFD1, POLG, SKP1, NSD1, LDLRAD2, ST6GALNAC3, MTIF3, CRNKL1, KATNA1, TSPAN11, VGLL4, PSMC4, OR9I1, RGS18, FCRLA, EMP2, KCNMB3, TSPAN18, RPS15, AIMP1, ANKRD39, CCT8, PAX1, MNX1, CIITA, HLTF, HAS1, PIAS3, EIF2S3B, AFG3L2, FARSB, RPL8, UBR4, ZNF140, TXNIP, PPP6R3, SLC43A1, CELSR3, ARMCX3, JUND, LGALS4, WDR55, MSMP, PDZD11, GPR18, MIS18BP1, CDC37, TUBA3D, NBPF20, ARAP2, CLDN10, TRAPPC12, CASP4, EOLA1, DTYMK, MAPK14, DHFR, APOBEC4, MS4A1, RFX5, CNPPD1, H3C15, RAET1G, SHB, ERH, H2AC16, DYSF, CREG2, ETNPPL, DDTL, BHLHE22, LCORL, MFAP1, CA1, ITGB3, ANKHD1, SETD2, DHX29, NUMBL, ZFP82, RHBDF2, ZNF768, EPHA1, NEK6, HPS4, SLU7, SLC6A13, DDIT3, COX15, SMAD4, CPN2, SLC30A6, APOC3, MAPKAPK5, LCTL, KLHDC4, FCGR2A, GUCY2F, TMEM214, GIMAP4, AFTPH, FBXL17, BLOC1S1, H2BC17, C2CD2, TRAPPC4, PRIMA1, PLLP, DNALI1, KDM1B, SLC35D4, HBZ, RPAIN, ADNP, SEPTIN3, SMARCC2, H1-4, CYP2E1, DCAF10, IL18RAP, CDCA3, RNF220, PSMD7, WIPI1, CDKN3, TRIP12, FAM131B, THAP3, HOGA1, OPRM1, CARM1, S100A12, ACER1, RPL19, DNAH11, CROT, ATG5, COMMD4, SELENOP, PPP1R2, PDCD1LG2, ZNF557, SH3BGRL, FADS2, SRSF9, CLCC1, PRPS1, GSDMD, MEF2A, TMPRSS4, CEP15, POLR2I, ANXA1, FLNA, STXBP5L, SLC37A2, FMO2, HYOU1, BRAP, FBL, NCKAP1L, AGT, DNAJC14, SNW1, SLC51A, H3C8, SPAG5, PKD1L3, ITGA2, SHANK1, IP6K2, H2BC15, RPS26, CASR, KRT18, GPR135, RSL1D1, CMPK2, BOLA1, CCN6, MYOT, NT5DC4, ENDOG, NHLH1, CRB2, EIF3K, H1-2, CRLF3, TLDC2, NIPSNAP3B, LRRC71, ATP2A1, ZSCAN31, CXCL13, UBB, ATP5F1A, NGLY1, C20orf144, MTNR1B, KNL1, GTF3A, PSPC1, WDFY2, ZNF248, MYL12A, SARM1, CDK2AP1, GPR17, OAZ1, TTR, VAT1, WNT1, REM1, RSPH9, JCHAIN, MLF2, PLIN3, CRIP1, GNG3, DCAF13, CCDC61, HECTD1, GZMA, LILRB2, ZNF850, SWI5, IGF2, CD101, POMP, ST13, E2F2, SP140, KREMEN2, CHST7, THUMPD1, ZFP69, CLEC5A, PRICKLE3, BRCA2, CYREN, APH1B, PPRC1, FCGR1A, C1orf122, EMC10, SPATA24, LIPN, PRDX6, TMED1, SLC1A4, TRERF1, TRARG1, KCNS2, TFDP1, CD3G, NAPA, SEC61B, NSA2, SLITRK1, PC, SZT2, PNN, RFC4, CD79A, MRPS15, CLEC9A, SRRM2, MRFAP1L2, HMGN4, FUCA2, MAML1, TMC6, SLC14A1, NRN1, STAB1, GPR156, LRTOMT, SPARC, ITPA, CSPG5, ZNF592, PPIL1, P2RY11, PIGF, DNAJC3, AMPH, SBNO1, KIF24, TAOK2, METTL14, CHPT1, SEPTIN2, POMGNT1, WDR1, OR51D1, EVI2B, SLAMF7, APEX2, HNRNPC, DCBLD2, HSBP1L1, TRIM21, BTG2, EVPL, ICA1, RXYLT1, SPTA1, BBS2, MALSU1, APEX1, CREBBP, EIF1, CPHXL2, HLA-DQB1, APOL6, SFSWAP, ATP2B4, SLC37A1, KIF3B, TRIM14, AFF3, FHIP2A, TLR1, ELAVL1, CDC42EP1, MCUB, TMSB4X, DMBX1, KCNK17, SEMA4G, TMEM62, CXCL9, MCTP2, ARX, SIRPB1, CTNNB1, IL19, LILRB1, CALHM3, PDLIM3, FAM32A, MARCHF8, SLC6A6, ARFGEF2, THOC2, MMACHC, GALNT7, NPRL3, BRWD1, RPL28, LRRC8A, CAND1, SF3B1, GNPNAT1, THYN1, OAS2, DDHD2, ZNF550, GAPT, TRIM22, SEPTIN6, ZCCHC14, LRRC41, RNF175, AURKB, HIF1AN, TFR2, TCP11L2, CD74, GLIPR1L1, LIPK, SPATA31C2, ULBP3, LYPD2, DNM1L, MIMS2, ARL8B, MYD88, PAG1, ZMYND11, TMEM223, MFRP, TNFSF18, ICA1L, RO60, REST, LOC124904411, RPS8, ICAM1, MUC22, MYOM3, OPRD1, RANBP3L, PLXDC2, CCAR1, CLEC4D, RMND1, COXFA4, ALAD, SEMA4A, PIAS1, LARP7, PKMYT1, CDA, PPP1R14A, BTBD8, LAMP1, GPR27, AFG1L, NPIPB11, CFAP77, WNT5B, TRIO, ACAP3, GHITM, CASP1, RBMX2, APLN, SUGP2, SPEM3, TMEM106A, MYL9, GTF2E2, TCHP, IGFBP4, LRIG1, TBC1D24, ATG4A, DDX53, KIF1C, JPT1, RAB11FIP5, ACTG1, CD53, NAGK, LARS2, ADH4, PRDM1, MANEA, LGALS9, FYB1, SAMD4A, PRR23C, RPS18, SNAPIN, TVP23A, RBM12B, LAMA5, MCMDC2, CTNS, ZC3H13, IFI16, NLRP7, TMT1B, OLIG2, RPL3L, LRRC59, PTPRJ, MPHOSPH8, EGR4, RNF216, EOMES, GDF9, SLC4A5, CEP95, SLC7A3, RBM45, ZBTB11, MEIS3, NOLC1, ACTB, EFHC1, MBD5, IPO8, LLPH, OGFRL1, ARG2, CHPF2, GABBR1, MSH3, TMEM50B, NAT8, WDR73, DTNB, B3GNT4, ASCL1, PAH, CCNG1, TBC1D31, NACA, MEX3B, HCAR3, ZDHHC18, POFUT4, IK, ETV4, H3C2, RPL14, MARCHF9, GMPR2, CHRNB1, MID2, NDUFA6, AKIRIN2, MEGF9, CHRM3, SIGLEC5, DGUOK, THOC6, EMG1, NXPH4, ZNF124, G6PC1, KDM7A, TMCC3, N4BP1, ERG28, IQSEC1, LILRA2, GMPPB, UBXN11, OLFML2A, IRF2, ZC3H12B, LMF1, HECTD4, TM2D2, OR10AD1, NKX2-5, DYNC2I2, MNDA, UPK2, ZNF83, FSIP2, SMAD2, TBL1X, EMP1, TCF7L2, CX3CL1, RPS28, PTPRK, EIF3H, CDC40, NR1D1, GPSM3, JHY, BCAT1, TAF10, MISFA, SLC5A10, NEIL3, SFTPD, GTPBP8, ZNF33A, CLEC2B, DNAH14, PRPF39, CLTC, YIPF1, CC2D2A, PPP1R27, UHMK1, TMEM107, ACTMAP, H2BC26, DNAJC16, CCDC15, TMED5, CCNDBP1, H3-3B, NFILZ, CDH26, SHOX, PLAC8L1, ZDHHC22, E2F1, CCNYL1, GPS2, LONP2, APOBEC3G, NFKB1, MTMR12, ACSM1, CCNI, LRRFIP1, OR6N1, SPP1, HOXB4, RETNLB, H3-3A, FLOT1, EZH1, SPDYE5, CCDC179, SCN5A, ERVV-2, SEPTIN9, THAP6, AOAH, RAB8B, ADAM21, DRC9, TAB3, PIH1D2, HELZ, TMEM169, DTX4, COX7C, MTERF4, LRRC38, SLC35A1, SLC39A6, MAPRE2, SLC25A30, SAE1, NUP210, PFN1, TESK1, CARD16, PSAP, ASB6, DOK5, ABHD1, XXYLT1, HNRNPD, TMEM79, ADRA1A, SMCHD1, CAPN12, LGALS1, RIOK2, AGK, ACKR1, YBX1, INHA, OGT, ZIK1, ALCAM, PITPNA, SYT5, PTGER2, SNX3
